Paper: PMC8865542
Gene lists read by software from the paper's tables and supplementary files (Rummagene). Names were converted to human gene symbols, whatever the organism studied; row order is not kept.

Column: jvi.01840-21-s0001.xlsx-S1-Unnamed_3
Genes (230): ABCF2, ACACA, ACTA2, ACTG1, ALDH18A1, ARID3A, BAG3, BCOR, CALD1, CCNK, CCT5, CDC5L, CDC73, CDK13, CDKN2AIP, CHAMP1, CHD7, CKAP5, CLINT1, COIL, CRNKL1, CSE1L, CSTF3, CTPS1, CTTN, CWF19L1, DBR1, DDX17, DDX18, DDX3X, DDX3Y, DDX41, DDX5, DDX55, DDX59, DHX15, DHX33, DHX35, DHX9, DIDO1, DNM1L, DONSON, DPYSL2, DVL1, EEF1A1, EWSR1, EZR, FERMT2, FIGNL1, FIP1L1, FOXK2, FUBP1, FUS, FXR1, GAPDH, GATAD2A, GATAD2B, GCFC2, GMPS, GRK2, GSE1, GTF2F1, GTF2I, GTPBP4, H1-1, H1-2, H1-5, H4C1, HBS1L, HCFC1, HDLBP, HEATR3, HNRNPA2B1, HNRNPD, HNRNPL, HNRNPM, HNRNPR, HNRNPU, HSP90AB1, HSP90B1, HSPA1B, HSPA1L, HSPA2, HSPA5, HSPA8, HSPA9, IK, ILF3, INTS1, INTS10, INTS13, IRAK1, IRF2, IRF2BP2, IRS4, IWS1, KATNB1, KHDC4, KHSRP, KIF2B, KIFC1, KRT78, LARP7, LEF1, LIMD1, LYZ, MAGED2, MBTD1, MCCC1, MED1, MED17, MED26, MKI67, MLLT1, MRE11, MTA1, MTA2, MYH9, MYL6, NAF1, NBN, NCBP3, NCOR1, NDC80, NFRKB, NHLRC2, NOL11, NONO, NOP14, NOP56, NSF, NSRP1, NUB1, NUCLEOLIN, NUP153, ORC2, ORC3, PABPC1, PABPC4, PAF1, PARN, PARP1, PC, PCCA, PDIA4, PFKL, PFKP, PIAS2, PKM, PLAA, PLS3, POLD3, PPM1G, PPP2R5D, PPWD1, PRCC, PRDX2, PRKCSH, PRKDC, PRMT7, PRRC2A, PRSS2, PRSS3, PTCD1, PUS7, PUS7L, RACGAP1, RAVER1, RAVER2, RBBP6, RBL1, RBM14, RBM26, RBM27, RBM39, RPA1, RPL24, RPRD2, SAMD1, SART1, SASS6, SCAF8, SETMAR, SF1, SF3A1, SF3B1, SFPQ, SLC4A1AP, SLU7, SNX1, SNX9, SP2, SPDL1, SUGP1, SUGP2, SYNCRIP, TAF6, TASOR, TCERG1, TCF20, TMPO, TOX3, TPX2, TRAP1, TRIM33, TUBA1C, TUBB, TUBB2B, TUBB4B, TXN, U2SURP, UBAP2L, UTP14A, WAC, WASF2, WBP11, WDR33, WDR43, WDR70, WDR75, WRAP53, XRCC5, YLPM1, ZBTB21, ZC3H11A, ZNF318, ZNF326, ZNF384, ZNF687, ZNF768

Column: jvi.01840-21-s0001.xlsx-S2-Gene_Symbol
Genes (150): ACACA, ACBD3, ACTA2, ARID3B, ASPSCR1, ATP6V1A, BAG3, CCDC102A, CCNK, CCT5, CCT8, CDC5L, CDKN2AIP, CHAMP1, COIL, CTNNBL1, CTPS1, CWC27, DBR1, DDX17, DDX3X, DDX3Y, DDX41, DDX55, DDX59, DHX35, DIDO1, EEF1A1, ERF, FIGNL1, FIP1L1, FOXC1, FUBP1, FUS, GAPDH, GATAD2A, GATAD2B, GCFC2, GMPS, GSE1, GTF2I, H1-2, H1-5, H2AC12, H4C1, HADHA, HCFC1, HDLBP, HNRNPA2B1, HNRNPM, HNRNPR, HNRNPU, HSP90AB1, HSPA1B, HSPA1L, HSPA2, HSPA5, HSPA8, HSPA9, IFT74, IK, IRF2, IRF2BP1, IRF2BP2, IRS4, KATNB1, KHSRP, KIFC1, LIMD1, LRRC40, LRSAM1, MBTD1, MCCC1, MED1, MED26, METTL3, MKI67, MNT, MRE11, MTA1, MTA2, MYH9, NASP, NCBP3, NCOR1, NELFA, NONO, NOP14, NSRP1, NUCLEOLIN, NXF1, ORC2, ORC3, PABPC1, PAF1, PC, PCCA, PES1, PIAS2, PLAA, POLD3, PPM1G, PRC1, PRCC, PRKDC, PRMT7, RAVER1, RBBP6, RBM14, RBM26, RBM27, RFX5, RPA1, RPL23A, RPRD2, RPS8, SAMD1, SART1, SCFD1, SCML2, SENP3, SF1, SF3B1, SFPQ, SLC4A1AP, SNX1, SNX2, SPDL1, SRP68, SUGP1, SUGP2, TAF15, TMPO, TOX3, TOX4, TRAP1, TRIM33, TUBA1C, TUBB, TUBB4B, UTP14A, WAC, WDR33, WDR70, XRCC6, YLPM1, ZBTB21, ZC3H11A, ZC3H14, ZNF384

Column: jvi.01840-21-s0001.xlsx-S3-Gene_Symbol
Genes (343): ACACA, ACLY, ACTA2, ACTG1, ADAR, ADNP, AFF4, AGL, AGTPBP1, AHCTF1, AHNAK, AKAP1, ALKBH5, AMOT, ANKRD17, ANLN, ANXA2, AP3D1, AQR, ARID1B, ATP1A1, ATRX, BCL9, BCORL1, BLM, BLMH, BPTF, BRCA1, BRD8, BROX, C1orf35, CAD, CAMSAP3, CAND1, CASZ1, CCAR1, CCAR2, CCT5, CCT8, CDC5L, CDSN, CEP170, CHAMP1, CHD3, CHD5, CHD7, CHD8, CKAP5, CLTC, CMTR1, CNOT1, COPA, CPSF1, CSE1L, CSNK1A1L, CSNK1D, CSNK1E, DCAF5, DCTN1, DDX17, DDX21, DDX3X, DDX42, DDX46, DDX5, DHX15, DHX16, DHX29, DHX30, DHX38, DHX40, DHX8, DHX9, DIAPH1, DIDO1, DIP2B, DIS3, DMBT1, DYNC1H1, ECPAS, EDC4, EEF1A1, EEF2, EFTUD2, EHMT1, EHMT2, EIF3A, EIF4A2, EIF4G1, EIF4G2, EIF4G3, ELAVL1, EMSY, EPB41L2, EPRS1, ERCC6L, FANCI, FASN, FKBP15, FLNA, FLNB, FNBP4, FUS, GAK, GAPDH, GART, GEMIN5, GIGYF2, GLRX, GPKOW, GTF2I, GTSE1, HAL, HAUS6, HCFC1, HDLBP, HNRNPD, HNRNPM, HNRNPU, HNRNPUL2, HSPA1B, HSPA1L, HSPA4L, HSPB1, HUWE1, IARS1, IGF2BP3, IK, INTS1, IRS4, JCHAIN, KDM2A, KDM3B, KIF23, KIF4A, KIF4B, KPLCE, KPNA2, KRT78, LARS1, LRPPRC, LYZ, MAP4, MAP4K4, MCCC1, MCM4, MDC1, MED1, MED13, MED14, MED23, MGA, MINK1, MKI67, MRPS31, MSH2, MSH3, MSH6, MTHFD1, MTREX, MYBBP1A, MYH10, MYH9, NAT10, NCAPH, NCOA2, NCOA6, NCOR1, NCOR2, NEK9, NELFA, NFRKB, NOL6, NONO, NOP14, NOP2, NOP58, NPM1, NSUN2, NUCLEOLIN, NUMA1, NUP133, NUP153, NUP155, NUP160, NUP205, NUP210, NUP214, NUP93, NVL, OSBPL8, PARP1, PC, PCCA, PCF11, PDCD11, PDS5A, PHF14, PHF3, PHF8, POGZ, POLD1, POLR2A, POLRMT, POM121C, PPIL4, PPP1R13B, PRDX2, PRKDC, PRPF8, PRR12, PRRC2A, PRRC2B, PRSS2, PRSS3, PSMA4, PSPC1, PWP2, QSER1, RAB3GAP2, RAD50, RANBP2, RBBP6, RBM12, RBM27, RFC1, RIF1, RO60, ROCK1, RPL10A, RPL11, RPL15, RPL18, RPL23, RPL31, RPL6, RPL9, RPN1, RPRD2, RPS2, RPS24, RPS4Y2, RPS7, RPTOR, RRP12, RSL1D1, RTF1, RUVBL2, SACK1H, SAFB, SART1, SART3, SBNO1, SBNO2, SCAF4, SCAF8, SCML2, SETD1A, SF1, SF3B1, SF3B2, SF3B3, SFPQ, SFSWAP, SKIC2, SLC25A5, SLC25A6, SLC4A1AP, SLTM, SMARCA1, SMARCA5, SMARCC2, SMC1A, SMC2, SMC4, SMCHD1, SNRNP200, SON, SPEN, SRCAP, SUGP2, SUPT16H, SUPT5H, TASOR, TBC1D4, TBC1D9B, TBR1, TCERG1, TCOF1, THOC2, TJP1, TJP2, TMPO, TNIK, TNRC6B, TOP2A, TOP2B, TP53BP1, TP53BP2, TPX2, TRIM28, TRIM33, TRPS1, TSHZ3, TUBA1C, TUBB2B, TUBB4B, TXN, UBA1, UBA52, UBAP2, UBAP2L, UBN2, UGGT1, URB2, USP36, USP38, USP7, VARS1, WAPL, WDHD1, WDR11, WDR33, WDR70, WIZ, XRCC5, XRN1, XRN2, YEATS2, YLPM1, YTHDC2, ZBTB21, ZC3H11A, ZC3H18, ZFC3H1, ZFR, ZHX2, ZMYM2, ZMYND8, ZNF106, ZNF318, ZNF638, ZNF687

Column: jvi.01840-21-s0001.xlsx-S4-Gene_Symbol
Genes (390): AARS1, AARS2, ACACA, ACTA2, ACTG1, ACTN2, ACTN3, ACTN4, ADAR, AFF4, AGAP3, AGO2, AKAP8L, ALDH1L2, ALYREF, AMOT, AP1B1, AP2A1, AP2A2, AP2B1, APBB1, ARID1A, ARNT, ATP1A1, ATP2A1, ATP2A2, ATXN1, ATXN2L, AXIN1, BARD1, BCAS3, BCOR, BICD1, BICD2, BOP1, BRD3, BRD4, CACTIN, CAMSAP1, CAMSAP3, CCT5, CCT8, CDC27, CDC5L, CDK13, CDSN, CHAMP1, CHD5, CKAP5, CLTC, CMTR1, COPA, COPB1, COPB2, COPG1, CPSF2, CSDE1, CSE1L, CTNNB1, CUL4A, CUL4B, CUX1, DACH1, DDX1, DDX17, DDX20, DDX21, DDX23, DDX3Y, DDX42, DDX46, DDX5, DDX54, DHX15, DHX16, DHX30, DHX35, DHX40, DHX8, DHX9, DIDO1, DIS3, DLGAP5, DNM1, DNM2, DNM3, DVL2, DYNC1H1, EEF1A1, EEF2, EIF4G1, EIF4G2, EIF4G3, ELAC2, ELAVL1, ELOA, EMSY, EP400, EPC2, EPS15L1, ERCC3, EXOC4, EXOSC10, FASN, FLNA, FOXK1, FUS, FXR2, GAB1, GANAB, GAPDH, GART, GATAD2A, GCFC2, GEMIN4, GEMIN5, GIGYF2, GRIPAP1, GTF2I, GTF3C3, GTF3C4, GTSE1, H1-1, H2AC12, H3C15, H4C1, HCFC1, HDLBP, HELLS, HK1, HNRNPA2B1, HNRNPC, HNRNPD, HNRNPH2, HNRNPM, HNRNPR, HNRNPU, HNRNPUL1, HSP90AA1, HSP90AB1, HSP90B1, HSPA1B, HSPA1L, HSPA4, HSPA4L, HSPA8, HSPH1, IARS2, IGF2BP1, ILF3, INCENP, INTS1, INTS13, INTS4, INTS6L, INTS7, INTS8, IRAK1, IRF2BPL, IRS4, JADE3, JPT2, KDM1A, KDM2B, KHSRP, KIF18A, KIF20A, KIF23, KIF2A, KIF2C, KMT2A, KPNA2, LARP4, LARP4B, LAS1L, LENG8, LIG3, LIN54, LRCH1, LRCH2, MAP4, MCCC1, MCM3, MCM4, MCM5, MCM6, MED1, MED17, MIDEAS, MKI67, MOV10, MRE11, MSH2, MTA1, MTHFD1, MTHFD1L, MYBL2, MYH10, NAA15, NBN, NCAPH, NCCRP1, NCOA2, NCOR1, NCOR2, NELFA, NFRKB, NIPBL, NKRF, NNT, NOC3L, NOL11, NOL6, NOM1, NONO, NOP14, NOP2, NOP58, NPAT, NPEPPS, NSUN2, NUCLEOLIN, NUMA1, NUP107, NUP153, NUP50, NUP93, NUP98, NVL, OBI1, OCRL, PAPOLA, PARP1, PC, PCBP1, PCCA, PCF11, PDCD6IP, PDS5A, PHACTR4, PHF3, PHF8, PIGG, PIK3C3, PKM, PLA2G4A, POLD3, PPM1G, PPP1R10, PPP4R3A, PRKDC, PRPF3, PRPF6, PRPF8, PRR12, PRRC2A, PRRC2B, PRSS3, PSPC1, PWP2, PYGB, PYGL, QRICH1, RAB3GAP2, RACGAP1, RADX, RANBP2, RARS1, RBBP6, RBM10, RBM12, RBM15, RBM26, RBM27, RBM33, RFC1, RFX5, RIF1, RNF10, RPL10A, RPL15, RPL31, RPL6, RPL9, RPLP0, RPRD2, RPS2, RPS23, RPS24, RPS7, RSBN1L, RTF1, SAFB, SALL2, SART1, SCYL2, SETD2, SF3A1, SF3B1, SF3B2, SFPQ, SLC4A1AP, SMARCA1, SMARCA5, SMCHD1, SND1, SNRNP200, SNW1, SNX9, SP1, SPDL1, SPEN, SRPK1, STON2, STRN, STRN3, SUGP2, SUN1, SUPT16H, SUPT5H, TAF4B, TBL3, TBR1, TCERG1, TCF20, TCOF1, TFIP11, TLE1, TMPO, TOP1, TOP2A, TOP2B, TOP3A, TOX3, TOX4, TP53BP1, TPRN, TPX2, TRAP1, TRIM28, TRIM33, TRMT1L, TRPS1, TTC14, TUBA1C, TUBB, TUBB2B, TUBB4B, UBA1, UBA52, UBAP2L, UBN2, UBTF, UHRF1, UNC45A, USO1, USP13, USP5, UTP14A, UTP25, VCP, VPS18, VPS51, WAPL, WBP11, WDR3, WDR33, WDR36, WDR70, WDR75, WIZ, WRNIP1, XPO7, XPOT, XRCC5, XRN2, YEATS2, YLPM1, ZBTB33, ZC3H11A, ZC3HAV1, ZCCHC8, ZFR, ZHX2, ZNF106, ZNF148, ZNF318, ZNF638, ZNF687, ZZZ3

Column: jvi.01840-21-s0001.xlsx-S5-Gene_Symbol
Genes (370): ABCF2, ACACA, ACBD3, ACTA2, ACTG1, ADNP, ALDH18A1, AMOT, AP3D1, ARID3B, ASPSCR1, ATP2A2, BAG3, BCOR, CBX2, CBX4, CC2D1A, CCDC102A, CCDC93, CCNK, CCNT2, CCT5, CCT8, CDC5L, CDKN2AIP, CENPT, CHAMP1, CHD7, CKAP5, CLINT1, CLPX, COLGALT1, CPSF6, CRNKL1, CSE1L, CSNK1A1L, CTPS1, CTTN, CUX1, CWF19L2, DACH1, DARS2, DBR1, DCP1A, DDX17, DDX21, DDX3X, DDX3Y, DDX41, DDX42, DDX46, DDX5, DDX55, DDX59, DHX33, DHX35, DHX8, DHX9, DIDO1, DIS3, DNM1L, DONSON, DPYSL2, DVL2, DVL3, EDC4, EEF1A1, EEF2, EEFSEC, EIF2D, EIF4A2, EIF4B, EIF4G2, ELAVL1, EMSY, EPRS1, ERF, EWSR1, EXOSC9, EYA3, EZR, FERMT2, FIGNL1, FIP1L1, FLNA, FMR1, FOXC1, FOXJ3, FOXK1, FOXK2, FUBP1, FUS, FXR1, FXR2, G3BP1, GAPDH, GATAD2A, GATAD2B, GEMIN5, GMPS, GNE, GNL1, GNL3, GNL3L, GSE1, GTF2F1, GTF2I, GTPBP4, GTSE1, HADHA, HAT1, HBS1L, HCFC1, HDLBP, HEATR3, HNRNPA2B1, HNRNPCL2, HNRNPD, HNRNPK, HNRNPL, HNRNPM, HNRNPR, HNRNPU, HP1BP3, HSF1, HSP90AA1, HSP90AB1, HSP90B1, HSPA1B, HSPA1L, HSPA2, HSPA5, HSPA8, HSPA9, IGF2BP1, IGF2BP3, IK, ILF3, IMMT, INTS1, INTS10, INTS13, IRAK1, IRF2BP1, IRF2BP2, IRS4, KARS1, KATNB1, KDM2A, KDM3B, KHDC4, KHDRBS1, KHSRP, KIF22, KIF2B, KIFBP, KIFC1, KPNA2, KPNA3, KRT78, LARP7, LEF1, LIG3, LIMD1, LMNA, LMNB1, LRRC40, LYZ, MAGED2, MAP3K7, MAPKAP1, MATR3, MBTD1, MCCC1, MCCC2, MCM4, MECP2, MED1, MED17, MED26, METTL16, METTL3, MGA, MIDEAS, MKI67, MNT, MRE11, MTA1, MTA2, MTIF2, NAF1, NASP, NBN, NCBP3, NCOR1, NDUFS1, NEDD1, NEK9, NELFA, NFRKB, NHLRC2, NOL6, NONO, NOP14, NOP2, NOP56, NSF, NSRP1, NUCLEOLIN, NUFIP1, NUFIP2, NUMA1, NUMB, NUP153, NXF1, ORC2, ORC3, OTUD5, PABPC1, PABPC1L2A, PABPC4, PAF1, PARP1, PC, PCCA, PCF11, PDIA4, PDS5A, PFKL, PFKP, PHF3, PIAS2, PIAS3, PKM, PLAA, PLS1, PPIL4, PPM1G, PPP1R10, PPWD1, PRCC, PRDX2, PRKCI, PRKDC, PRPF4, PRRC2A, PRRC2B, PTCD1, PTCD3, PUS7, QRICH1, RACGAP1, RAI1, RANBP3, RANGAP1, RAVER1, RAVER2, RBL1, RBM10, RBM14, RBM15, RBM26, RBM27, RBM39, RCC2, RFX5, RHOT2, RPA1, RPL14, RPL18, RPL6, RPL9, RPRD2, RPS23, RPS4X, RSRC2, SALL2, SAMD1, SAMHD1, SAP130, SART1, SCAF4, SCFD1, SCML2, SENP3, SETMAR, SF1, SF3A1, SF3A3, SF3B1, SF3B2, SF3B3, SFPQ, SHCBP1, SLC25A5, SLC25A6, SLC4A1AP, SLU7, SMARCA4, SMCHD1, SMTN, SNRNP200, SNX1, SNX18, SNX9, SPDL1, SPEN, SRP68, SRP72, SRPRA, STRBP, SUGP1, SUGP2, SUPT16H, SYNCRIP, TANC1, TASOR, TBC1D15, TCERG1, TCF20, TCOF1, TDRKH, TGS1, THRAP3, TJP2, TLK2, TMPO, TOP2A, TOP2B, TOX3, TOX4, TPX2, TRAP1, TRIM25, TRIM28, TRIM33, TRIOBP, TRMT1, TTLL12, TUBA1C, TUBB2B, TUBB4B, UBA52, UBAP2L, UBN2, USP39, UTP14A, WASF2, WDCP, WDHD1, WDR33, WDR43, WDR46, WDR70, WIZ, XRCC5, XRCC6, YAP1, ZBTB21, ZBTB3, ZBTB43, ZC3H11A, ZC3H14, ZFR, ZKSCAN1, ZNF148, ZNF205, ZNF326, ZNF384, ZNF687

Column: jvi.01840-21-s0001.xlsx-S6-Gene_Symbol
Genes (388): ABCB7, ABCD3, ACACA, ACBD3, ACTA2, ACTG1, ACTR5, ADAR, ADNP, AFF4, AIFM1, AMOT, ARAF, ARCN1, ARFGAP2, ARFGAP3, ARID1A, ARID3B, ASNSD1, ASPSCR1, ASTE1, ATAD3A, ATAD3B, ATE1, ATF2, ATF7, ATIC, ATP6V1A, ATXN2L, BAZ2B, BCOR, BRCA1, BTAF1, CAMKK1, CAMSAP3, CAT, CBLL1, CCNT1, CCT3, CCT5, CCT6A, CCT8, CD2BP2, CDC5L, CDC7, CDC73, CDKN2AIP, CDSN, CDYL, CHAF1B, CHAMP1, CHD8, CHEK2, CLPX, CLTC, CNOT2, COIL, COPB2, CPSF6, CSE1L, CSNK1E, CSTF2, CSTF2T, CWF19L1, DACH1, DARS2, DDX17, DDX21, DDX3X, DDX3Y, DDX41, DDX42, DDX5, DDX52, DDX55, DDX56, DDX59, DHX15, DHX9, DIDO1, DIS3, DLAT, EBF1, EEF1A1, EEF2, EHD3, EHD4, EHMT2, EIF2AK2, EIF3D, EIF4G1, EIF4G2, EIF4G3, EIF5, ELAVL1, ELF2, EWSR1, EXD2, EXOSC10, EXOSC9, FARSB, FIP1L1, FLNA, FMR1, FOXC1, FOXJ3, FOXK1, FOXK2, FUBP1, FUS, FXR1, G3BP1, G3BP2, GAPDH, GATAD2A, GATAD2B, GCFC2, GEMIN5, GGCT, GNL3, GPATCH1, GSE1, GTF2I, GTF3C1, GTF3C5, GTPBP2, GTSE1, H2AC12, H4C1, HAT1, HAUS6, HCFC1, HDLBP, HNRNPA1L2, HNRNPA2B1, HNRNPC, HNRNPD, HNRNPH2, HNRNPK, HNRNPL, HNRNPM, HNRNPR, HNRNPU, HOMEZ, HSPA1B, HSPA1L, HSPA2, HSPA4, HSPA5, HSPA8, HSPA9, IGF2BP1, IGF2BP2, IGF2BP3, IK, ILF3, ILKAP, IMMT, IRF2BP1, IRF2BP2, IRGQ, IRS4, KBTBD2, KDM2A, KHDRBS1, KHSRP, KIF22, KIF2C, KIFC1, KMT2A, KNOP1, KPNA1, KPNA2, KPNA4, KPNA6, KRT78, LIMD1, LMNA, LMNB2, LRRC40, LRRC47, LRWD1, LTA4H, LYZ, MAML1, MAP4, MAVS, MCCC1, MCCC2, MCMBP, MED1, MEF2A, MEF2D, MFAP1, MGA, MID1, MIDEAS, MKI67, MRE11, MTA1, MTMR1, MUS81, MYEF2, MYH9, NAB2, NASP, NBN, NCBP3, NCOA5, NCOR1, NCOR2, NEDD1, NELFA, NELFB, NFATC2IP, NFIB, NFRKB, NONO, NOP14, NOP2, NOP56, NOP58, NPLOC4, NR2C1, NR2C2, NRBP1, NUCLEOLIN, NUP153, NUP214, NUP85, NXF1, ORC2, PABPC1, PAK1, PAK4, PAK5, PARP1, PC, PCBP1, PCCA, PCCB, PCK2, PDE12, PDLIM5, PDS5A, PES1, PHF10, PHF23, PHF3, PHF8, PIAS2, PIAS4, PICALM, PKM, PLK1, PLS1, PLS3, POLD3, PPIL4, PPM1G, PPP1R10, PPP2R5D, PRCC, PRDX2, PRKDC, PRMT5, PRPF3, PRPF4, PRRC2B, PRRC2C, PRSS2, PSMD3, PSPC1, PTPN11, RACGAP1, RAF1, RAI1, RANBP3, RANGAP1, RARS1, RBBP6, RBM14, RBM26, RBM27, RBM33, RBM39, RCC2, RECQL, RELA, RFX5, RIC8A, RIF1, RPA1, RPL11, RPL14, RPN1, RPRD2, RPS23, RPS8, RPS9, RSL1D1, RSRC2, RUVBL2, SACM1L, SAMD1, SAMHD1, SART1, SCML2, SENP3, SF1, SF3A1, SF3B1, SFPQ, SLC25A12, SLC25A13, SLC25A5, SMCHD1, SMTN, SNRNP200, SNW1, SPDL1, SPEN, SPTY2D1, STAU1, STIP1, STON2, STXBP1, STXBP2, SUGP1, SUGP2, SWAP70, SYNCRIP, TAF6, TAF6L, TCERG1, TCF20, TCOF1, TCP1, TERF2, TFE3, TGS1, TKT, TLE3, TMPO, TOP2A, TOX3, TOX4, TRIM25, TRIM28, TRIP4, TUBA1C, TUBB, TUBB2B, TUBB4B, TUBB6, TXLNG, UBA52, UBAP2L, UBN2, UBXN7, USP36, USP39, UTP4, UTP6, VPS33B, WASL, WDR33, WIZ, XRCC5, XRCC6, YEATS2, YLPM1, YTHDF1, YTHDF2, YTHDF3, ZBTB21, ZC3H11A, ZC3H14, ZC3HAV1, ZFR, ZGPAT, ZHX2, ZNF148, ZNF280B, ZNF384, ZNF512, ZNF516, ZNF687
